Paper: PMC11850761 (part 5 of 7)
Source: Rummagene, which extracts columns of genes from supplementary tables. Genes are given as human symbols even where the study used another organism, and not in the table's order.

Column: CTM2-15-e70177-s001.xlsx-Common_DEGs-Unnamed_12
Genes (1053): ABCA3, ABCA6, ABCA8, ABCC6, ABI3BP, ABLIM3, ACACB, ACKR4, ACOXL, ACP5, ACSL4, ACSL5, ACSS3, ACTA2, ACVRL1, ADA2, ADAMTS8, ADAMTS9, ADAMTSL3, ADARB1, ADCY4, ADCY9, ADGRD1, ADGRE1, ADGRE5, ADGRF5, ADGRG6, ADGRL4, ADH1B, ADRB1, ADRB2, AFF3, AGER, AGPAT4, AGR3, AGTPBP1, AGTR1, AGTR2, AHCYL2, AIF1, AIF1L, AKAP12, AKAP13, ALDH1A2, ALDH2, ALKAL2, ALOX5, ALOX5AP, AMIGO2, ANG, ANGPT1, ANGPTL1, ANK2, ANKRD29, ANOS1, ANPEP, ANXA3, ANXA6, AOC3, AP1S2, APBB1IP, APH1B, APOC1, APOLD1, AQP1, AQP3, AQP4, ARAP2, ARAP3, ARFGEF3, ARHGAP15, ARHGAP18, ARHGAP20, ARHGAP24, ARHGAP25, ARHGAP29, ARHGAP42, ARHGAP44, ARHGAP45, ARHGAP6, ARHGDIB, ARHGEF2, ARHGEF3, ARHGEF6, ARL6IP5, ARMCX1, ARRB1, ASAH1, ASPA, ATOH8, ATP10A, ATP11A, ATP13A4, ATP1A2, ATP2C2, ATP8A1, AXL, B3GNT7, BCHE, BDH2, BHLHE41, BIRC3, BLTP1, BMP2, BMPR2, BORCS7, BTBD9, BTC, BTG2, BTK, BTNL9, C1QA, C1QC, C1QTNF7, C2, C3, C4A, C4B, C4BPA, C5, C5AR1, C7, CA13, CA3, CA4, CAB39L, CABLES1, CACNA1D, CACNA2D2, CADM1, CADPS2, CALCRL, CALHM2, CAMK2N1, CAPN3, CAPN8, CARD8, CAT, CAV1, CAV2, CAVIN2, CBX7, CCDC102B, CCDC68, CCDC69, CCDC85A, CCDC92, CCDC9B, CCN2, CCN5, CCND3, CCR1, CCR2, CCRL2, CD151, CD163, CD300LF, CD302, CD36, CD47, CD52, CD53, CD55, CD59, CD69, CD74, CD81, CD83, CD84, CD86, CD93, CDH5, CDH6, CDKN1C, CDO1, CEACAM6, CEBPD, CELF2, CEMIP2, CEP112, CFAP221, CFD, CFI, CFL2, CFLAR, CFTR, CGN, CGNL1, CHI3L2, CHIA, CHRDL1, CISH, CITED2, CLDN11, CLDN18, CLDN5, CLEC10A, CLEC12A, CLEC14A, CLEC1A, CLEC3B, CLIC2, CLIC3, CLIC5, CLU, CNR1, CNRIP1, CNTN4, COBL, COL13A1, COL14A1, COL4A3, COL4A4, COL6A5, COL6A6, COL8A1, COLEC12, COX7A1, CPA3, CPAMD8, CPEB3, CPEB4, CPED1, CPM, CPQ, CRACDL, CREBRF, CRIP1, CRIP2, CRISPLD2, CRTAC1, CRYL1, CSF1R, CSF2RB, CSF3R, CSRNP1, CSRP1, CST3, CST7, CTDSPL, CTSD, CTSE, CTSH, CTSO, CTSS, CXCL16, CXCL17, CYB5A, CYBB, CYBRD1, CYFIP2, CYP27A1, CYP2U1, CYP4B1, CYP4V2, CYRIA, CYSLTR1, CYSTM1, CYYR1, DAAM2, DAB2, DAPK1, DAPK2, DCHS1, DCN, DCSTAMP, DDAH1, DENND2A, DENND3, DENND4C, DEPP1, DISP1, DIXDC1, DKK2, DLC1, DMBT1, DNALI1, DOCK10, DOCK11, DOCK2, DOCK4, DOCK8, DPEP2, DPP4, DPT, DPYD, DPYSL2, DRAM1, DTX4, DUOX1, DUSP1, DUSP6, DUSP8, EBF1, ECM2, ECRG4, EDNRA, EDNRB, EFEMP1, EGFL7, EIF4E3, ELAPOR2, ELMO1, EMB, EMCN, EMP2, ENG, ENPP2, ENPP4, ENTREP1, EPAS1, EPB41L2, EPB41L4A, EPB41L5, EPDR1, EPOR, ERAP2, ERG, ESAM, ESYT3, ETS1, ETV1, EVI2A, EVI2B, F8, FABP4, FAM107A, FAM107B, FAM13B, FAM149A, FAM162B, FAM184A, FAM20A, FAM241A, FAS, FAT3, FAT4, FAXDC2, FBLN5, FBP1, FCER1A, FCER1G, FCGR2A, FCGRT, FCHO2, FERMT2, FERMT3, FGD2, FGD3, FGD4, FGD5, FGF7, FGFR4, FGG, FGL2, FGR, FHL1, FHL5, FIBIN, FIG4, FILIP1, FILIP1L, FLRT3, FLVCR2, FMO2, FMO5, FNIP2, FOLR1, FOLR2, FOS, FOSB, FOXA2, FOXF1, FOXP1, FPR3, FRMD3, FRMD4A, FRZB, FUCA1, FXYD6, FYCO1, FYN, FZD4, GAB2, GAB3, GABRB2, GADD45B, GALNT10, GAS6, GAS7, GATA2, GATA6, GBP3, GCA, GDF10, GGTA1, GGTLC1, GIMAP1, GIMAP2, GIMAP4, GIMAP5, GIMAP6, GIMAP7, GIMAP8, GJA4, GK, GLCCI1, GLDN, GLIPR2, GLIS2, GLRX, GMFG, GNAQ, GNG11, GNG2, GPD1, GPD1L, GPM6A, GPR183, GPR65, GPRC5A, GPX3, GRAMD2A, GRIA1, GRK5, GSAP, GSTM5, GUCY1A2, GYPC, HACD4, HAVCR2, HBA2, HBB, HDC, HGF, HHIP, HLA-DMA, HLA-DMB, HLA-DOA, HLA-DPA1, HLA-DQA1, HLA-DQA2, HLA-DQB1, HLA-DQB2, HLA-DRA, HLA-DRB1, HLA-E, HLF, HLX, HMCN1, HNMT, HOPX, HPCAL1, HPGD, HPGDS, HSD17B11, HSD17B4, HSD17B6, HSDL2, HSPA12B, HSPB8, HYAL1, ICAM1, ICAM2, ID2, ID4, IFIT1, IFIT2, IFIT3, IFIT5, IFT57, IGIP, IGSF10, IGSF6, IKZF1, IL10RA, IL11RA, IL18R1, IL1R1, IL33R, IL6R, IL6ST, IL7R, INMT, IQGAP2, IQSEC1, IRAG1, IRAK3, IRF8, ITGA1, ITGA8, ITGA9, ITGAL, ITGAM, ITGB2, ITGBL1, ITM2A, JADE1, JAM2, JAM3, JAML, JCAD, JCHAIN, JDP2, JMJD1C, JUN, JUND, KANK2, KANK3, KAT2B, KCNAB1, KCNJ8, KCNK3, KCNQ1, KCNT2, KCTD12, KDR, KIAA0040, KIF13B, KL, KLF2, KLF6, KLF9, KLHDC1, KLHL6, KMO, KRT7, LAIR1, LAMA2, LAMB2, LAMP3, LAPTM5, LAT2, LATS2, LCP1, LDB2, LEPR, LHFPL6, LIFR, LIMCH1, LIMD1, LIMS2, LIPA, LIPH, LMBRD1, LMO2, LMO3, LMO7, LMOD1, LPCAT1, LPIN2, LPXN, LRCH2, LRRC32, LRRC36, LRRFIP1, LRRK2, LRRN4, LST1, LTA4H, LTBP2, LURAP1L, LY86, LYVE1, LYZ, MACF1, MACROD2, MAGI1, MAGI3, MAL, MAMDC2, MAN1C1, MAOA, MAP2, MAP3K3, MAP3K8, MAPRE2, MARCO, MBIP, MBNL2, MCEMP1, MCTP1, MECOM, MEF2C, MFAP4, MFNG, MFSD2A, MGAT4A, MGLL, MGP, MICAL2, MITF, MLKL, MLPH, MMRN2, MNDA, MPDZ, MPEG1, MPP1, MRAS, MRC1, MS4A4A, MS4A6A, MS4A7, MSLN, MSR1, MSRB3, MT1M, MTARC2, MTHFR, MTURN, MUC1, MUC15, MVB12B, MXD4, MYADM, MYCT1, MYH10, MYO15B, MYO1B, MYO5C, MYO9A, MYOCD, MYRF, MYZAP, N4BP2L1, NAPSA, NCF4, NCKAP1L, NCOA7, NDNF, NEBL, NEDD4L, NEDD9, NES, NEXN, NFASC, NFATC2, NFIB, NFIX, NFKBIZ, NINJ2, NKX2-1, NLRC4, NNMT, NOSTRIN, NOTCH4, NPC2, NPR1, NR2F1, NR3C1, NR3C2, NR4A1, NR4A2, NR4A3, NRGN, NRROS, NTN4, OCLN, OGN, OLFML3, OLR1, OSCAR, OTULINL, P2RY14, PAG1, PALM2AKAP2, PAPSS2, PAQR5, PAQR8, PARD3B, PARD6B, PARM1, PARVA, PARVG, PCDH17, PCDH9, PCDHA10, PCDHA11, PCDHA12, PCDHA2, PCDHA3, PCDHA4, PCDHA6, PCDHAC1, PCDHAC2, PDE4A, PDE4B, PDE4D, PDE4DIP, PDE5A, PDE7B, PDK4, PDLIM2, PDZD2, PEAK1, PEBP4, PECAM1, PEG3, PER1, PGC, PGM5, PGR, PHACTR2, PID1, PIEZO2, PIGR, PIK3R5, PIP5K1B, PKDCC, PKNOX2, PLA1A, PLA2G10, PLA2G1B, PLA2G4C, PLAAT3, PLAAT4, PLAC8, PLAC9, PLCE1, PLCL2, PLEKHB1, PLEKHH2, PLN, PLPP3, PLSCR4, PLXNA2, PLXNC1, PLXND1, PMP22, PNMA2, PNPLA6, PODN, PODXL, PON3, PPARGC1A, PPM1K, PPP1R12B, PPP1R14A, PRDM16, PRELP, PREX2, PRICKLE2, PRKAR2B, PRKCB, PRKCE, PRKCZ, PRKG1, PRR15L, PRTG, PTGDS, PTGER4, PTGIS, PTPN21, PTPRB, PTPRC, PTPRE, PTPRG, PTPRM, PTPRN2, PTPRO, QKI, QSOX1, RAB11FIP1, RAB11FIP2, RAB17, RAB20, RAB27A, RAB8B, RAI2, RALGAPA2, RAMP3, RAPGEF2, RARA, RASA4, RASEF, RASL12, RASSF2, RASSF3, RBMS3, RBPMS, RCSD1, RECK, REEP1, REPS2, RERG, RETN, RFTN1, RGCC, RGL1, RGL3, RGS3, RGS5, RHEX, RHOB, RHOBTB2, RHOJ, RHOU, RILPL2, RMDN2, RNASE1, RNASE4, RNASE6, RNF125, RNF145, ROBO2, ROBO4, ROR1, RORC, ROS1, RPS6KA2, RRAD, RTKN2, RUNDC3B, RUNX1T1, RXFP1, S100A4, SAMD9L, SAMHD1, SASH1, SATB1, SCARA5, SCARF1, SCEL, SCGB3A1, SCGB3A2, SCN1A, SCN4B, SCNN1B, SDC2, SDC4, SDCBP, SDR16C5, SEC22C, SECISBP2L, SELENBP1, SELENOP, SELP, SELPLG, SEMA3B, SEMA3G, SEPTIN4, SERINC1, SERPINA1, SERPING1, SESN1, SESTD1, SFTA2, SFTPA1, SFTPA2, SFTPB, SFTPC, SFTPD, SFXN3, SGCD, SGMS2, SH2D3C, SH3BGRL, SH3BGRL2, SH3BP5, SH3D19, SH3KBP1, SHANK2, SHANK3, SHE, SHROOM3, SHROOM4, SIDT2, SIGLEC1, SIK2, SLA, SLAIN1, SLC11A1, SLC15A3, SLC16A4, SLC16A5, SLC1A1, SLC22A3, SLC24A3, SLC26A9, SLC27A3, SLC34A2, SLC35A1, SLC39A8, SLC40A1, SLC46A2, SLC46A3, SLC47A1, SLC4A4, SLC7A2, SLC7A7, SLC8A1, SLCO2A1, SLCO2B1, SLIT2, SLIT3, SMAD6, SMAD9, SNED1, SNRK, SNTB1, SNX25, SNX30, SOBP, SOD3, SORBS1, SORBS2, SORT1, SPARCL1, SPATA13, SPATA18, SPATA6, SPOCK2, SPON1, SPRED1, SPRY1, SPRY4, SPTBN1, SRGN, SSH2, ST3GAL5, ST3GAL6, ST6GALNAC3, ST7, STAC, STARD13, STARD9, STEAP4, STOM, STX12, STX2, STXBP1, SULT1A1, SULT1A2, SUSD2, SVEP1, SYBU, SYNC, SYNE1, SYNPO, SYNPO2, TACC1, TAGAP, TAGLN, TAPT1, TBC1D9, TBX2, TBX5, TBXAS1, TCEAL2, TCEAL7, TCF21, TCIM, TDRD10, TENT5C, TFEC, TFPI, TGFBR2, TGFBR3, THBS1, THEMIS2, THSD4, THSD7A, TIE1, TIMP2, TIMP3, TJP1, TLE2, TLR4, TLR8, TM4SF18, TM6SF1, TMC5, TMEM100, TMEM108, TMEM119, TMEM125, TMEM163, TMEM170B, TMEM178A, TMEM204, TMEM243, TMEM245, TMEM273, TMEM47, TMPRSS2, TMT1A, TNFRSF19, TNFRSF1B, TNFSF13, TNFSF13B, TNNC1, TNS1, TNS2, TNS3, TNXB, TPK1, TPPP3, TRAK2, TREM1, TREM2, TRIB1, TRIM22, TRPC6, TRPV2, TSC22D1, TSC22D3, TSPAN12, TSPAN4, TSPAN8, TTC28, TTN, TUBA1A, TXNDC11, TXNIP, TYROBP, UACA, UBA7, UBL3, UNC13B, USP53, UTRN, VAMP5, VASN, VEGFD, VEPH1, VGLL3, VIM, VIPR1, VNN2, VSIG2, VSIG4, VSIR, VWA5A, VWF, WFDC1, WFS1, WIF1, WWC1, WWC2, ZBED3, ZBTB16, ZBTB20, ZBTB46, ZCCHC24, ZEB2, ZFPM2, ZMAT1, ZNF106, ZNF331, ZNF385B, ZNF677, ZNF704

Column: CTM2-15-e70177-s001.xlsx-Top_100_DEGs-Adenocarcinoma
Genes (100): ABCC3, AGR2, ANKRD22, ANLN, ASPM, AURKA, BIK, BIRC5, CCNB1, CCNB2, CDC20, CDCA7, CDK1, CENPF, CENPU, CLDN10, COL10A1, COL11A1, COL1A1, COL3A1, COXFA4L3, CP, CRABP2, CXCL13, DLGAP5, DNAJC12, ECT2, EGLN3, ERO1A, FA2H, FANCI, FCRL5, FDCSP, FERMT1, GCNT3, GINS1, GOLM1, GPX2, GREM1, GRTP1, H1-2, H2BC5, HMGB3, HMMR, HS6ST2, IGF2BP3, INAVA, KCNN4, KDELR3, KIF26B, KIF2C, KRTCAP3, LGR4, MAD2L1, MCM4, MELK, MKI67, MMP1, MMP12, MMP9, MS4A1, NCAPG, NEK2, NME1, NUF2, OCIAD2, PABPC1L, PAICS, PCLAF, PDK1, POU2AF1, PRC1, PROM2, PSAT1, PTGES, RFC4, RGS17, RRM2, S100P, SIX1, SLC2A1, SLC44A5, SLC7A11, SMIM22, SORD, SPINK1, SPP1, SRD5A1, ST6GALNAC1, STEAP1, TMEM45B, TMPRSS4, TOP2A, TOP6BL, TOX3, TTK, UBE2C, UBE2T, XDH, ZWINT

Column: CTM2-15-e70177-s001.xlsx-Top_100_DEGs-Unnamed_1
Genes (100): ABCA8, ADAMTS1, ADAMTS8, ADH1B, ADRB1, AGER, AKAP12, ALKAL2, ANKRD29, ANOS1, AQP4, ARHGEF26, BCHE, CA4, CALCRL, CAV1, CAV2, CAVIN2, CCL2, CCN2, CCN5, CD69, CDH5, CHRDL1, CLDN18, CLEC3B, COL6A6, CPA3, CXCL5, CYP4B1, ECRG4, EDNRB, EMCN, EMP1, EMP2, FABP4, FAM107A, FAM162B, FCN3, FHL1, FIBIN, FMO2, FOSB, GADD45B, GIMAP6, GPM6A, GPM6B, GPX3, GRK5, HBA1, HBA2, HBB, HHIP, HSD17B6, IGSF10, IL6, INMT, JAM2, KANK3, KCNK3, KLF4, LRRN3, LYVE1, LYZ, MAMDC2, MARCO, MCEMP1, MFAP4, MRC1, MT1M, NCKAP5, OGN, OLR1, PDK4, PDLIM3, PEBP4, PECAM1, PGC, PPP1R14A, PTPRB, RGCC, SCGB1A1, SELE, SFTPA1, SFTPA2, SFTPC, SLC1A1, SLC6A4, SLIT2, SOCS2, SOSTDC1, SOX7, SUSD2, TCF21, THBD, TIMP3, TMEM100, TNNC1, VEGFD, WIF1

Column: CTM2-15-e70177-s001.xlsx-Top_100_DEGs-Squamous_cell_carcinoma
Genes (100): AHNAK2, AKR1B10, ANLN, APOBEC3B, ASPM, AURKA, BIRC5, BMAL2, C12orf56, CCNB1, CCNB2, CDC20, CDCA5, CDK1, CDKN3, CENPA, CENPF, CENPU, CEP55, CFAP251, COL11A1, COL7A1, CXCL14, DEPDC1, DLGAP5, DSP, ECT2, EGLN3, ERO1A, FANCI, FERMT1, FOXE1, GALNT14, GINS1, GJB6, GPX2, GREM1, IGF2BP3, ITGB4, KIF11, KIF18B, KIF2C, KRT14, KRT15, KRT16, KRT17, KRT19, KRT6A, KRT6B, LY6D, LY6K, LYPD3, MAD2L1, MCM4, MELK, MELTF, MKI67, MMP1, MMP10, MMP12, NCAPG, NDC80, NEK2, NUF2, PBK, PCLAF, PRC1, PSAT1, PTGFRN, PTHLH, PTTG1, RACGAP1, RAD51AP1, RFC4, RHOV, RRM2, RUMY1, RUMY2, RUMY3, S100A2, SELENOI, SEMA4B, SERPINB4, SFN, SIX1, SLC2A1, SLC4A11, SLC6A8, SORD, SOX2, SPP1, SPRR3, TFAP2A, TMPRSS4, TNS4, TOP2A, TTK, UBE2C, UCHL1, ZWINT

Column: CTM2-15-e70177-s001.xlsx-Top_100_DEGs-Unnamed_5
Genes (100): ABCA3, ABCA8, ABI3BP, ADGRD1, ADGRF5, ADH1B, AGER, ANKRD29, AQP1, AQP4, ARHGAP29, BMP2, BTNL9, C16orf89, C1orf116, C4BPA, C7, CACNA2D2, CAVIN2, CD302, CD36, CGNL1, CHRDL1, CITED2, CLDN18, CLEC3B, COL4A3, COL6A6, COLEC12, CPM, CYP4B1, DLC1, EDNRB, EMCN, ENPP2, FABP4, FBP1, FGG, FHL1, FOLR1, GPRC5A, GPX3, HBB, HLA-DPA1, HOPX, HPGD, HSD17B6, INMT, ITGA8, ITM2A, LAMP3, LDB2, LEPR, LIMCH1, LRRK2, LYZ, MACROD2, MARCO, MCEMP1, MGP, MRC1, MS4A4A, MS4A7, MSR1, MT1M, MYCT1, NDNF, NTN4, OGN, OLR1, PDK4, PEBP4, PGC, PIGR, PREX2, PTGDS, PTPRB, RGCC, RGS5, SCEL, SCGB3A1, SCGB3A2, SELENBP1, SERPINA1, SFTPA1, SFTPA2, SFTPC, SFTPD, SLC39A8, STEAP4, SUSD2, SYNE1, TCF21, TFPI, TMEM100, TMEM125, TNXB, VEPH1, VSIG4, WIF1

Column: CTM2-15-e70177-s002.xlsx-AD-dn_DEM_targets-Downregulated_DEM_targets_in_AD
Genes (86): ALDOA, ANKRD46, ANLN, ANP32E, BACE2, CBR4, CBX3, CCNA2, CCNB1, CCNE2, CENPK, CEP55, COL1A1, COL1A2, DNAJC10, DNAJC12, DPY19L1, DSP, DTL, FAM199X, FAM3C, GALNT3, GALNT7, GCNT3, GFPT1, GMDS, GMNN, GSR, HMGA2, HOOK1, IGF2BP3, KDELR2, KDM5B, KIF11, KNL1, LGR4, MARCKSL1, MCRIP2, MDM2, MIF, MMP9, MSI2, NCAPG, NDC80, NME1, PCDH7, PLOD2, PRDX4, PROM2, PSAT1, PYCR1, QPCT, RAB15, RALGPS2, RRM2, RUNX2, SBK1, SFXN1, SHMT2, SIX4, SKP2, SLC16A3, SLC39A11, SLC39A4, SLC44A5, SLC7A11, SOX4, SRD5A3, SRPK1, STK39, STX6, TFAP2A, TFAP2C, TIMCC, TMED3, TMEM106B, TMPO, TNPO1, TOP2A, TP53, TRIM2, TRIM59, UBFD1, WDR12, XPO1, ZNF587

Column: CTM2-15-e70177-s002.xlsx-SQ-up_DEM_targets-Upregulated_DEM_targets_in_SQ
Genes (1046): ABCA3, ABCA6, ABCC6, ABHD13, ABI2, ABI3BP, ACACB, ACP5, ACSL3, ACSL4, ACSS3, ACTA2, ACVRL1, ADA2, ADAMTS8, ADAMTS9, ADARB1, ADCY4, ADCY9, ADD1, ADGRE5, ADIRF, ADRB1, AFF1, AFF3, AGPAT4, AGTPBP1, AHCYL2, AHI1, AIF1L, AIMP1, AK2, AKAP12, AKAP13, ALAS1, ALDH1A2, ALOX5AP, ANAPC16, ANG, ANGPT1, ANK2, ANKRD10, ANKRD12, ANKRD28, ANKRD29, ANKS1A, ANPEP, ANXA11, ANXA3, ANXA5, ANXA6, AP1S2, APH1B, APOLD1, APPBP2, AQP1, AQP3, AQP4, ARAP2, ARFGEF3, ARGLU1, ARHGAP15, ARHGAP18, ARHGAP24, ARHGAP29, ARHGAP42, ARHGAP6, ARHGDIB, ARHGEF10, ARHGEF2, ARHGEF3, ARHGEF6, ARID4A, ARIH2, ARL6IP5, ARMCX1, ARRB1, ASAH1, ASPA, ATG12, ATOH8, ATP11A, ATP13A4, ATP1A2, ATP8A1, ATXN3, ATXN7, AUH, AXL, BBIP1, BCAM, BCHE, BDH2, BEX4, BHLHE41, BIRC3, BKGD, BLTP1, BMP2, BMPR2, BOD1L1, BORCS7, BRI3, BTBD9, BTC, BTG2, BTK, BTN2A2, C14orf132, C1orf116, C1orf198, C1orf21, C3, C5orf24, CA13, CABLES1, CACNA1D, CACNA2D2, CADM1, CADPS2, CALCRL, CALD1, CALM1, CAMK2D, CAMK2N1, CAMTA1, CAPN2, CARD8, CASD1, CASP8, CAST, CAT, CAV1, CAV2, CBX7, CCDC50, CCDC68, CCDC69, CCDC92, CCND2, CCND3, CCNG1, CCPG1, CCR2, CCSER2, CD151, CD302, CD36, CD47, CD53, CD55, CD59, CD69, CD74, CD81, CD83, CD84, CD86, CD93, CDC42SE2, CDC50A, CDH11, CDH5, CDH6, CDKN1C, CEACAM6, CEBPB, CEBPD, CELF2, CEP104, CEP85L, CFD, CFL2, CFLAR, CGGBP1, CGN, CGNL1, CHKA, CHMP2B, CHN1, CHRDL1, CISH, CITED2, CLDN11, CLEC14A, CLIC5, CLK4, CLU, CNOT6L, CNOT8, CNR1, CNTN4, COBL, COL13A1, COL14A1, COL4A3, COL4A4, COL8A1, COLEC12, COTL1, COX16, CPEB2, CPEB3, CPEB4, CPED1, CPM, CRBN, CREBL2, CREBRF, CRISPLD2, CSNK1D, CSRNP1, CSRP1, CTDSPL, CTNNB1, CTSD, CTSE, CTSS, CTSZ, CXCL16, CYB5A, CYBB, CYBRD1, CYFIP2, CYLD, CYP2U1, CYP4V2, CYSLTR1, CYSTM1, CYYR1, DAAM2, DAB2, DAPK1, DCN, DDAH1, DENND2D, DENND3, DENND4C, DIXDC1, DLC1, DMXL1, DNAJA1, DNAJC15, DNALI1, DOCK10, DOCK11, DOCK4, DOCK5, DOCK8, DPH3, DPP8, DPT, DPYSL2, DRAM1, DRAM2, DTNA, DTX4, DUOX1, DUSP1, DUSP22, DUSP4, DUSP6, DUSP8, EBF1, ECHDC1, ECM2, EDEM1, EDNRA, EDNRB, EEF1A1, EFCAB14, EFEMP1, EFNA5, EIF1, EIF3F, EIF4E2, EIF4E3, EIF4EBP2, EIF5, ELMO1, ELOA, ELP2, EMB, EMP2, ENG, ENPP2, ENPP4, ENTPD1, EOGT, EPAS1, EPB41L2, EPB41L4A, EPB41L5, EPDR1, EPOR, EPS15, ERAP2, ERGIC1, ESYT2, ETS1, ETV1, EVI5, EXOSC7, EZR, F8, FAM107A, FAM107B, FAM114A2, FAM13B, FAM20A, FAM241A, FAS, FAT3, FAT4, FBLN1, FBLN5, FBP1, FBRSL1, FBXL3, FBXL5, FBXO38, FBXO9, FCHO2, FERMT2, FERMT3, FGD3, FGD4, FGD5, FGF7, FGFR1OP2, FGFR4, FGG, FGL2, FHL1, FHOD1, FIBIN, FIG4, FILIP1, FMO5, FNDC3A, FNIP2, FOLR1, FOS, FOSB, FOXA2, FOXP1, FRMD3, FRMD4A, FRYL, FRZB, FSTL1, FTH1, FXYD6, FYCO1, FYN, FYRD1, FZD4, GAB2, GABARAPL1, GABRB2, GADD45B, GALM, GALNT10, GAS6, GAS7, GATA2, GATA6, GBP3, GCA, GCC2, GGA2, GIMAP1, GIMAP4, GIMAP6, GIMAP7, GK, GLCCI1, GLIS2, GLRX, GNAQ, GNG2, GNS, GPBP1, GPCPD1, GPD1L, GPM6A, GPR183, GPRASP2, GPRC5A, GRK3, GRK5, GRN, GSE1, GSPT1, GUCY1A2, HACD4, HAVCR2, HERC1, HERPUD1, HEXB, HGF, HHIP, HIPK1, HLA-DMA, HLA-DMB, HLA-DOA, HLA-DPA1, HLA-DQA1, HLA-DQA2, HLA-DRA, HLA-DRB1, HLA-E, HLF, HLX, HMCN1, HNMT, HOPX, HPCAL1, HPGD, HSD17B4, HSPA12B, HSPB8, ICAM1, ICAM4, ID2, ID4, IDS, IFI30, IFIT1, IFIT2, IFIT3, IFIT5, IFNAR1, IFNGR1, IGFBP7, IGIP, IGSF6, IKBKB, IKZF1, IKZF4, IKZF5, IL11RA, IL1R1, IL33R, IL6R, IL6ST, IL7R, ING3, INMT, IQGAP2, IQSEC1, IRAK3, IRF8, IRS2, ITGA1, ITGA8, ITGA9, ITGAL, ITM2A, JADE1, JAM2, JAM3, JAML, JCAD, JMJD1C, JUN, JUND, KANK2, KANSL1L, KAT2B, KCNJ8, KCNK3, KCNT2, KCTD12, KDM6B, KDR, KIAA0040, KIAA0232, KIF9, KLF2, KLF6, KLF9, KLHDC1, KLHL6, KMO, KMT2D, KPNA5, KRT7, LAIR1, LAMA2, LAMB2, LAMP3, LAMTOR3, LAP3, LAPTM5, LAT2, LATS2, LCORL, LCP1, LDB2, LEPR, LEPROT, LEPROTL1, LHFPL6, LIFR, LIG4, LIMCH1, LIMD1, LIMS2, LIPA, LIPH, LITAF, LMBRD1, LMO2, LMO7, LONP2, LPCAT1, LPIN2, LPXN, LRRC32, LRRC36, LRRFIP1, LRRK2, LTA4H, LTBP2, LURAP1L, LYZ, LZTFL1, MACF1, MACROD2, MAGI1, MAGI3, MAL, MAML3, MAN1C1, MAN2A2, MANSC1, MAOA, MAP2, MAP3K3, MAP3K8, MAP9, MAPRE2, MBIP, MBNL1, MBNL2, MBP, MECOM, MEF2C, MEF2D, MFNG, MFSD2A, MGAT4A, MGLL, MGP, MIA3, MICAL2, MINDY3, MITF, MLPH, MNDA, MOB1B, MOB3B, MOXD1, MPDZ, MPEG1, MPP1, MRAS, MRC1, MS4A4A, MSRB3, MTHFR, MTMR6, MTURN, MVB12B, MXD4, MYADM, MYH10, MYO1B, MYO5C, MYO9A, MYOCD, MYRF, MYZAP, N4BP2L2, NAP1L5, NCOA7, NDFIP1, NDNF, NEBL, NEDD4L, NEDD9, NES, NFASC, NFATC2, NFIA, NFIB, NFIX, NFKBIZ, NHLRC2, NHLRC3, NNMT, NPC2, NR2F1, NR3C1, NR3C2, NR4A1, NR4A2, NR4A3, NRGN, NRROS, NT5C2, NT5DC1, NTN4, NUP58, OCLN, OLR1, ORMDL1, OSCAR, PAFAH1B1, PAG1, PAPOLA, PAPSS2, PAQR5, PAQR8, PARD3B, PARD6B, PARM1, PARVA, PARVG, PBX3, PCDH17, PCDH9, PCDHA4, PCDHA6, PCDHA9, PCF11, PCGF5, PCMTD1, PCNX1, PDCD6IP, PDE4A, PDE4B, PDE4D, PDE4DIP, PDE5A, PDE7B, PDGFRA, PDK4, PDLIM2, PDZD2, PEAK1, PECAM1, PEG3, PER1, PER2, PGR, PGRMC2, PHACTR2, PHYKPL, PIAS1, PID1, PIGR, PIK3C3, PIK3R1, PJA2, PKDCC, PKNOX2, PLAC8, PLCE1, PLCL2, PLPP3, PLSCR4, PLXNA2, PLXND1, PMP22, PNISR, PNKD, PNMA2, PNPLA6, PNRC2, PODXL, PON2, PPARGC1A, PPIG, PPM1A, PPM1K, PPP1R12B, PPP1R14A, PPP6C, PRELP, PREX2, PRICKLE2, PRKAR1A, PRKAR2B, PRKCA, PRKCB, PRKCE, PRKCZ, PRPF38B, PRR15L, PRTG, PSMA5, PSMC2, PTEN, PTER, PTGER4, PTGIS, PTP4A2, PTPN21, PTPRB, PTPRE, PTPRG, PTPRM, PTPRN2, PURA, QKI, QSOX1, RAB11A, RAB11FIP1, RAB11FIP2, RAB17, RAB27A, RAB31, RAB8B, RAI2, RALGAPA2, RAP1A, RAPGEF2, RAPGEF6, RAPH1, RARA, RASA4, RASEF, RASSF2, RASSF3, RBM17, RBM47, RBPMS, RCSD1, RECK, REEP1, REEP5, REPS2, RETREG2, REV3L, RFTN1, RFX3, RGCC, RGL1, RGS3, RGS5, RHOB, RHOBTB2, RHOU, RNASE1, RNF10, RNF125, RNF145, RNF146, ROBO2, ROBO4, ROR1, RORC, RPL15, RPS15A, RPS6KA2, RPS6KA3, RRAD, RSBN1, RSU1, RTKN2, RTN3, RUFY2, RUFY3, RUNDC3B, RUNX1T1, S100A4, SACM1L, SAMD9L, SAMHD1, SAP18, SAR1A, SAR1B, SASH1, SATB1, SCARB2, SCARF1, SCN1A, SCN4B, SDC2, SDC4, SDCBP, SDR16C5, SEC22C, SEC62, SEC63, SECISBP2, SECISBP2L, SELPLG, SEMA3G, SERF2, SERINC1, SERPINA1, SERPING1, SESN1, SESTD1, SFPQ, SFTPA1, SFTPB, SFXN3, SGCD, SGMS2, SH3BGRL, SH3BGRL2, SH3BP5, SH3D19, SH3GLB1, SH3KBP1, SHANK2, SHANK3, SHE, SHROOM3, SHROOM4, SIDT2, SIK2, SIPA1L1, SIRT1, SLA, SLAIN1, SLC11A1, SLC16A4, SLC16A5, SLC1A1, SLC22A3, SLC24A3, SLC25A16, SLC25A27, SLC26A11, SLC26A9, SLC34A2, SLC35A1, SLC39A8, SLC40A1, SLC41A2, SLC44A1, SLC46A3, SLC47A1, SLC4A4, SLC7A2, SLC8A1, SLCO2B1, SLIT2, SLIT3, SLK, SMAD6, SMAD9, SMAP2, SMARCA5, SMARCD3, SMURF2, SNRK, SNTB1, SNX1, SNX25, SNX30, SOAT1, SOBP, SORBS1, SORBS2, SORT1, SP100, SPAG9, SPARC, SPARCL1, SPATA13, SPATA18, SPATA6, SPIRE1, SPOCK2, SPRED1, SPRY1, SPRY4, SPTBN1, SREK1, SRGN, SRI, SRSF11, SSH2, SSPN, ST3GAL5, ST3GAL6, ST6GAL1, ST6GALNAC3, ST7, STAC, STAM2, STARD13, STARD9, STEAP4, STK17B, STOM, STX12, STX2, STX7, STXBP1, SUSD2, SVEP1, SWAP70, SYBU, SYNE1, SYNJ1, SYNPO, TACC1, TACC2, TAGAP, TAGLN, TANK, TAPT1, TBC1D1, TBC1D24, TBC1D9, TBCEL, TBX2, TCEAL2, TCEAL7, TCF12, TCF21, TCF7L2, TECPR1, TFEC, TFPI, TGFBR2, TGFBR3, TGOLN2, THBS1, THSD4, THSD7A, TIMP2, TIMP3, TJP1, TLE2, TLR4, TM9SF3, TMC5, TMED5, TMEM100, TMEM108, TMEM119, TMEM170B, TMEM178A, TMEM192, TMEM219, TMEM243, TMEM245, TMEM47, TMEM98, TMF1, TMPRSS2, TMT1A, TMX4, TNFRSF1B, TNFSF13B, TNNC1, TNRC6C, TNS1, TNS3, TNXB, TP53INP1, TPK1, TPP1, TPP2, TPPP3, TRAK2, TRAM1, TREM1, TRIB1, TRIM14, TRIM22, TRIM8, TRIQK, TRPV2, TSC22D1, TSC22D3, TSPAN12, TSPAN4, TSPYL1, TTC28, TTN, TUBA1A, TUSC1, TXNIP, UACA, UBE2D3, UBE2I, UBL3, UBR1, UNC13B, USP25, USP3, USP53, UTRN, UVSSA, VAMP5, VAPA, VASN, VEPH1, VGLL3, VIM, VIPR1, VPS13A, VPS13C, VPS41, VSIG2, VSIR, VTI1B, VWA5A, VWF, WDFY3, WDR19, WFS1, WLS, WSB1, WWC1, WWC2, YIPF6, YPEL2, ZBED3, ZBTB16, ZBTB18, ZBTB20, ZBTB46, ZC3H7A, ZCCHC24, ZDHHC17, ZEB2, ZFPM2, ZFYVE16, ZMAT1, ZNF106, ZNF25, ZNF331, ZNF677, ZNF682, ZNF704, ZNF83

Column: CTM2-15-e70177-s002.xlsx-SQ-dn_DEM_targets-Downregulated_DEM_targets_in_SQ
Genes (329): ABCA13, ABCC5, ACP1, ACTR3, ADAM23, AHNAK2, AKR1B10, ALDOA, ANKRD46, ANLN, ANP32E, AP1G1, ARHGEF4, ASPM, ASXL1, ATL2, ATL3, ATP11B, ATP13A3, ATP2A2, AVL9, B3GNT5, B4GALT4, BCL11A, BCL2L11, BDH1, BHLHE40, BIK, BIRC5, BRCA2, BRI3BP, BROX, BYSL, C21orf91, CA12, CA9, CAND1, CAPRIN1, CARM1, CASK, CBLC, CBX5, CCDC88A, CCNA2, CCNB1, CCNE1, CCNE2, CCT4, CDC20, CDC25A, CDCA4, CDCP1, CDH1, CDK1, CDK16, CDK4, CDK5R1, CDK6, CELSR2, CENPK, CENPN, CENPU, CEP55, CHAF1A, CHEK1, CHRM3, CKAP4, CLNS1A, CMAS, COCH, COL12A1, COMMD2, COX20, CPD, CPSF2, CPSF3, CPSF6, CTPS2, CTSC, DBF4, DCTN5, DCUN1D1, DDIT4, DDR1, DDX10, DHX33, DMRT2, DNAJC9, DNPH1, DROSHA, DSCC1, DSG2, DSP, DST, DTL, E2F7, EIF1AX, EIF5A, ENO1, ENTREP3, ERMP1, EXT1, EYA2, FADS2, FAM162A, FAM199X, FBN2, FBXO41, FBXO45, FKBP4, FRMD6, FSCN1, FXR1, GALNT2, GALNT6, GART, GCLC, GEMIN6, GET4, GGCT, GJB6, GNB1, GNPNAT1, GOLGA8B, GPATCH2, GRB10, GRIN2D, GSK3B, GTSE1, GYS1, HELLS, HES1, HOXA1, HOXA10, HS6ST1, HSPA4, IGF2BP3, IGFBP3, IGFBP5, IMP4, INTS7, ITGA6, ITGB4, JPT2, JUP, KCMF1, KDELR2, KDM5B, KIF11, KIF14, KIF23, KLF5, KNL1, KPNA1, KPNA2, KPNA4, KREMEN1, KRT6B, LAMA1, LAMC2, LCLAT1, LDHA, LIN7C, LMNB2, LOX, LRP8, LRPPRC, LRRC1, LRRC8D, LSG1, MAPK6, MAPKAP1, MARK1, MLLT11, MPLKIP, MRE11, MRPL40, MSI2, MYBL2, NACA, NACC1, NAPG, NAV1, NCAPD2, NCAPG, NDC1, NDC80, NDFIP2, NFATC2IP, NIFK, NMD3, NME1, NME1-NME2, NME2, NONO, NPM1, NSUN2, NTRK2, NUP50, OGFOD1, P4HA1, PAICS, PAIP1, PAK2, PAWR, PCDH19, PCNA, PEX13, PFN2, PGM2L1, PHF19, PHF5A, PIK3R2, PKM, PLEKHG4B, PLOD2, PMAIP1, PNO1, POLR2H, PPIL1, PPP2R3A, PREPL, PRIM1, PRKDC, PRPF19, PSAT1, PSMB5, PSMD14, PSME4, PTBP3, PTGFRN, PXYLP1, RAB38, RACGAP1, RAD51, RAP2B, RBL1, RCC2, RFWD3, RHBDD3, RHOV, RIOK3, RMND5A, RNF168, RNF217, RPP40, RPS19, RRM2, RSRC1, RTCB, RUSC1, RUVBL1, SACK1F, SDR42E1, SELENOI, SENP5, SERBP1, SERPINE2, SESN3, SF3B3, SFXN1, SGPL1, SHMT2, SIAH2, SIX4, SKP2, SLC16A1, SLC1A4, SLC38A1, SLC6A8, SLC7A5, SMARCA4, SNAPC1, SPAST, SQLE, SSRP1, SSX2IP, SUN1, SUV39H2, SYNCRIP, TBCCD1, TBL1XR1, TCF3, TET1, TFAP2A, TGFA, THOC5, THUMPD3, TIMCC, TIMM10, TIMM13, TIMM8A, TMED3, TMEM183A, TMPO, TMTC3, TNPO1, TNPO2, TOMM5, TOP2A, TP53, TPBG, TPD52, TPI1, TPRKB, TRIM59, TSLIG3A, TTK, TTLL12, TUBB, TUSC3, TWF1, U2SURP, UBA6, UBAP2, UBE2T, UBE2V1, UNG, USP31, WDR12, WDR5, WDR75, WNT5A, XPOT, YEATS2, ZIC2, ZNF367, ZNF507, ZNRF1

Column: CTM2-15-e70177-s002.xlsx-NET-up_DEM_targets-Upregulated_DEM_targets_in_NET
Genes (394): ABLIM1, ACOT9, ACVRL1, ADARB1, ADCY7, ADCY9, ADRA1A, ADRB1, AFF3, AGTRAP, AHNAK, AJUBA, AKAP12, AKAP13, ANG, ANGPT1, ANKRD40, ANKRD44, ANKS1A, ANO6, ANTXR2, ANXA1, APCDD1, APLP2, AQP1, AQP4, ARAP3, ARHGAP18, ARHGDIB, ARHGEF26, ARHGEF6, ARL2BP, ARPIN, ARRB1, ASPA, ATF3, AXL, B4GALT1, BHLHE40, BLVRA, C1RL, C1orf198, C1orf21, CA12, CASP1, CAST, CCBE1, CCDC102B, CCDC69, CD151, CD55, CD58, CD74, CD81, CDH11, CDH5, CDKL1, CDKN1C, CEBPA, CEBPD, CELF2, CELSR1, CFLAR, CHPT1, CISH, CITED2, CLDND1, CLEC14A, CLIC5, CMTM8, COBLL1, COL4A3, COL4A4, COLEC12, COMT, CPM, CPVL, CREG1, CRIM1, CRTAP, CTDSP2, CTDSPL, CTNNAL1, CTSB, CTSS, CYB5A, CYB5R3, CYBRD1, CYSLTR1, DAB2, DENND3, DENND5A, DHCR24, DHRS3, DIAPH2, DKK2, DLC1, DNASE2, DOCK4, DOCK6, DUSP1, DUSP6, DUSP7, EDEM1, EDN1, EFCAB14, EFEMP1, EGR1, EPAS1, ERBB3, ERGIC1, ETS1, ETS2, EZR, F13A1, FAM107A, FAM107B, FAM20A, FAM89A, FAS, FBLN1, FBLN5, FCGR3B, FCHO2, FERMT2, FFAR4, FGF2, FGFR2, FGFR4, FHL1, FLI1, FN1, FNIP2, FOXF2, FOXO1, FOXQ1, FRMD4A, FRY, FZD4, GALNT5, GDE1, GGA2, GIMAP6, GLS, GPER1, GPR157, GRK5, GSN, HECW2, HEG1, HFE, HIP1, HLA-DPA1, HLA-E, HPCAL1, HSPA12B, HSPA2, HYAL1, HYCC1, IFI44L, IFIT3, IGSF10, IL15RA, IL17RA, IL1B, IL1R1, ILK, IQGAP1, IRF8, IRX3, ITGA8, ITGA9, ITM2A, ITPKB, ITPR1, JAM2, JUNB, KANK2, KDR, KIF1C, KITLG, KLF2, KLF4, KLF5, KLF6, KLHL5, KLHL6, KLK10, LAMA3, LATS2, LBH, LDB2, LDLR, LEPROT, LIMD1, LMCD1, LRP1, LRP10, LURAP1L, LUZP1, LY75, LYN, MACROH2A1, MAGI3, MAOA, MAP4, MAPK1, MEF2A, MICA, MNDA, MOB3B, MPZL2, MPZL3, MSN, MYADM, MYH10, MYL9, MYO1C, MYO5C, MYOF, N4BP1, NCKAP5, NCOA3, NDRG2, NEDD9, NFAT5, NFKB1, NFKBIZ, NHSL1, NKD2, NOTCH2, NPR1, NPR3, NR4A1, OCLN, OSCAR, OSMR, OSTF1, OTUD1, PAG1, PAPSS2, PARVA, PDCD6IP, PDE4A, PDLIM2, PDLIM3, PDZD2, PEAK1, PHACTR2, PIGR, PKNOX2, PLAGL1, PLPP3, PLXDC2, PMP22, PPA1, PPFIBP1, PPL, PREX1, PRICKLE1, PRKCA, PRKCB, PSAP, PTGER4, PTPRE, PXDC1, PYGL, QKI, QSOX1, RAB11FIP1, RAB27A, RAB31, RAB32, RALB, RASSF2, RASSF3, RBMS1, RBMS2, RBPMS, RETSAT, REXO2, RFTN1, RGCC, RGS19, RHOA, RIN2, RNF125, RNF144B, RNF149, RTKN2, RXRA, S1PR1, SAMD4A, SAMD9L, SAMHD1, SASH1, SCARF1, SCD, SEMA5A, SERINC5, SGK1, SH2B3, SH3BP5, SHROOM4, SIRPA, SLC22A3, SLC25A43, SLC40A1, SLC44A2, SLC4A4, SLFN5, SLIT2, SLIT3, SMAD7, SMAGP, SNAP23, SNTB1, SNX1, SNX25, SNX33, SOWAHC, SPATA13, SPRY2, SPTBN1, SRGN, SRPX, SRXN1, SSH2, ST3GAL5, STAT3, STEAP4, STK17A, STOM, SVEP1, SVIL, SWAP70, SYNE1, TACC1, TANC1, TBC1D4, TEK, TENM1, TEP1, TFPI, TGFBR2, TGFBR3, TGM2, THBD, THSD4, TIE1, TIMP2, TIMP3, TJP1, TLN1, TLR1, TLR3, TLR7, TM4SF1, TMBIM1, TMEM243, TMEM63A, TMEM98, TNFSF10, TNS1, TNS3, TOB2, TPD52L1, TPM4, TPP1, TREM1, TRIM21, TRIM22, TRIM5, TRIOBP, TSPAN12, TSPAN4, TSPO, TTC28, UTRN, UXS1, VEPH1, VGLL3, VIM, VSTM4, WDR1, WWC3, WWTR1, YAP1, YBX3, ZDHHC3, ZEB2, ZFP36, ZFP36L2, ZNF366

Column: CTM2-15-e70177-s002.xlsx-NET-dn_DEM_targets-Downregulated_DEM_targets_in_NET
Genes (36): ADAM28, ATP13A3, CAND1, CELF4, DCX, FARP1, FOXA1, HS2ST1, HSF2, KIF21A, KLHL27, LHFPL4, LYRM4, MAP1B, MIB2, NAA40, NFASC, NME1, NUP210, PCGF3, PHF20L1, PKM, RAD51C, RBM15, SLC1A4, SLC38A1, SLC39A6, SNAPC3, SOBP, ST8SIA3, SUB1, TP53BP1, USP37, XPO1, ZKSCAN1, ZNF827
